Paper: PMC12700597
Gene lists read by software from the paper's tables and supplementary files (Rummagene). Names were converted to human gene symbols, whatever the organism studied; row order is not kept.

Column: nihms-2116775.nxml-Table_1-Locus
Genes (5): BTK, NFKB1, SH2D1A, STXBP2, WAS

Column: NIHMS2116775-supplement-Supplementary_Material.pdf-1-Unnamed_0; NIHMS2116775-supplement-Supplementary_Material.pdf-2-Locus
Genes (7): BTK, DOCK8, NFKB1, SH2D1A, STXBP2, UNC13D, WAS
